Paper: PMC10965255
Source: Rummagene, which extracts columns of genes from supplementary tables. Genes are given as human symbols even where the study used another organism, and not in the table's order.

Column: wjon-15-209-s002.pdf-0-Category_GO_ID
Genes (10): CCNA1, CCND1, CCNE1, CDH1, CDH2, DDIAS, ID1, LEF1, PROM1, VIM

Column: wjon-15-209-s002.pdf-0-Gene_name; wjon-15-209-s003.pdf-0-ID; wjon-15-209-s003.pdf-0-Gene_name; wjon-15-209-s004.pdf-0-ID; wjon-15-209-s004.pdf-0-Gene_name
Genes (9): CCNA1, CCND1, CCNE1, CDH1, CDH2, DDIAS, LEF1, PROM1, VIM
